Paper: PMC12773805
Source: Rummagene, which extracts columns of genes from supplementary tables. Genes are given as human symbols even where the study used another organism, and not in the table's order.

Column: pbio.3003499.s008.docx-0-Clones
Genes (8): C3, C12orf57, C9, C2, C5, C4A, C7, C6
